Paper: PMC11949070
Source: Rummagene, which extracts columns of genes from supplementary tables. Genes are given as human symbols even where the study used another organism, and not in the table's order.

Column: jciinsight-10-186003-s080.xlsx-Figure_2-Figure_2A
Genes (19): IL2, IL17A, IL1B, IL22, IL16, TGFB1, IL6, TNF, IL21, IL13, IFNG, IL18, IL12A, TGFA, IL10, IL4, IL15, IL24, IL17B

Column: jciinsight-10-186003-s080.xlsx-Figure_2-Figure_2B
Genes (19): CXCL12, CCL22, CXCL8, CCL4L1, CX3CR1, CXCL16, CCL5, CXCL11, CCL3, CXCR4, CXCR5, CXCR6, CXCL10, CCL8, CXCL3, CCL23, CXCR3, CCL16, CCL15

Column: jciinsight-10-186003-s080.xlsx-Figure_2-Figure_2C
Genes (30): CD109, CD28, CD38, FOXP3, HAVCR2, CD93, CD3D, CD84, CD3G, CD200, CD300H, CD1C, CD300LB, CD69, CD1A, CD44, CD8A, KLRG1, CD276, CD244, CD79B, CD83, CD9, CD4, CTLA4, TAPBP, ICAM1, CD40, CD160, CD40LG

Column: jciinsight-10-186003-s080.xlsx-Figure_6-Figure_6A
Genes (14): IL1B, IL6, TNF, TGFB1, IL17D, IL24, IL10, IL7, IL18, IL17RA, IL16, IL15, IFNG, IL4

Column: jciinsight-10-186003-s080.xlsx-Figure_6-Figure_6B
Genes (37): CD55, CD8A, CD58, CD300A, CD8B, CD300C, CD1D, CD70, CD93, CD300LG, CD163, CD68, CD1A, CD109, CD1B, CD33, CD82, CD164, CD300LF, CD69, CD300E, CD6, CD40, CD14, CD4, CD40LG, CD302, CD46, CD163L1, CD79A, CD79B, CD36, CD226, CD63, CD5, CD177, CD3G
